Source: Rummagene, which extracts columns of genes from supplementary tables. Genes are given as human symbols even where the study used another organism, and not in the table's order.

Genes (12): KCNE1, CNOT3, ADRB2, ATP1B1, PLN, ADRA2C, KCNJ2, NOS1AP, SCN5A, KCNH2, ADRB1, KCNQ1
Column: v1.xml-Table_2-Gene

Paper: PMC3864834
